Paper: PMC8523066 (part 4 of 6)
Source: Rummagene, which extracts columns of genes from supplementary tables. Genes are given as human symbols even where the study used another organism, and not in the table's order.

Column: pcbi.1009459.s010.csv--Unnamed_106
Caption: **S4 Table**  The DICE Clusters.The gene clusters derived from the DICE dataset created by the GECO metric.(CSV)  Click here for additional data file
Genes (63): FBXO40, UTP6, ZKSCAN7, PIK3R1, CLDN20, RPL26, CCDC51, HLA-G, ELP2, FAR1, HEXD, UPP1, ZNF136, PATL1, GMFB, NPIPB2, SPATA2, CAMK1, CDC25A, ATG4D, KLHDC7B, GPNMB, SETBP1, RMND1, DTD2, VPS11, H2BC15, ZNF589, MZT1, CNOT9, C11orf68, ZNF233, SIRPD, SYNE3, OSBP2, DNAJB2, ITPKB, PURA, NOL4L, ARFIP1, FGL2, TUBB, FAHD1, OPA3, TRIM68, PDE5A, TRMT10B, CAMK2G, GP5, SLC34A1, MAPT, MUSTN1, OPLAH, PDCD6, GFRA2, VPREB3, LMBRD2, CTSO, ZC3H18, APLF, SIAH2, LBR, MMADHC

Column: pcbi.1009459.s010.csv--Unnamed_107
Caption: **S4 Table**  The DICE Clusters.The gene clusters derived from the DICE dataset created by the GECO metric.(CSV)  Click here for additional data file
Genes (61): H4C9, ZNF799, SMIM10L2A, LIPT1, VPS8, PSMD11, SIRAL1, HPGD, ZNF439, HHEX, GPR174, SLC13A4, TMEM160, IP6K1, MGAT3, FFAR2, ZNF319, MYADM, DDX51, CD101, ESPN, ZSCAN22, NACC1, IRF5, CRK, SLC25A46, RAMP1, LMLN, APOBR, LIMD2, FREY1, ISCA2, USP38, LPCAT4, SHLD3, CNNM2, NAA35, SND1, CNOT6L, TMEM266, SAMD10, C1orf115, ZNF354A, NOL11, GJB7, PROZ, PELI1, PGGT1B, SDHAF1, TAGLN2, NLRX1, HLX, TMIGD2, EIF2B5, JRKL, EPHX1, CFAP36, VAMP5, GAN, SHPK, ZNF502

Column: pcbi.1009459.s010.csv--Unnamed_108
Caption: **S4 Table**  The DICE Clusters.The gene clusters derived from the DICE dataset created by the GECO metric.(CSV)  Click here for additional data file
Genes (60): TAB3, USP20, TMEM150B, SMC6, ZNF274, TENT2, SPNS1, FBXO46, HIF1AN, LGR6, TMEM179B, TXLNB, PHOSPHO2, MCCC2, RBPJ, SIK2, FAM86B1, UCK1, PXMP2, PEX12, BLOC1S4, CFP, PLEKHF1, CSTPP1, FAHD2B, LRRK1, CCDC69, TMTC3, CCDC25, TOMM20L, SMO, ISCA1, KLHDC2, KIRREL2, IL1RN, MAP3K10, CFAP91, DNAJC18, PI16, PNLDC1, MPDU1, LOC102724200, SDHD, DCAF12, C2CD3, TLE1, PLCD1, ACP2, SIPA1L1, PCBP3, CCDC112, TAF15, SFMBT1, NBEAL2, CPSF4, RGL2, PSMB9, ATAD3B, UBE2V2, ALOXE3

Column: pcbi.1009459.s010.csv--Unnamed_109
Caption: **S4 Table**  The DICE Clusters.The gene clusters derived from the DICE dataset created by the GECO metric.(CSV)  Click here for additional data file
Genes (60): BCDIN3D, OXR1, UPF3A, NPIPB11, BORCS8, ZNF692, WDFY4, TMEM97, ATP5MF, ZNRF3, AHCYL2, PPIB, REEP5, WDR5B, UBE3B, PRMT1, ZNF304, MTBP, ZNHIT3, LY6E, ZNF763, FAM167A, C5AR2, STAP2, PPP1R26, ZSWIM4, GUSB, STK38L, DNAJC7, FZD2, MKRN3, DEMA1, SEMA4D, ABHD10, LOC730098, CMSS1, SHFL, GOLGA7, PPP1R16A, PNKD, CCN3, ELAPOR2, IFT70A, PGRMC2, FBXO21, MTM1, GCNA, KCNA2, ARMC10, DIS3L2, SLX9, TSC1, TBX20, CREBRF, RPL35, HNRNPA1L2, NCOA6, CCDC191, POP5, PLAAT2

Column: pcbi.1009459.s010.csv--Unnamed_110
Caption: **S4 Table**  The DICE Clusters.The gene clusters derived from the DICE dataset created by the GECO metric.(CSV)  Click here for additional data file
Genes (60): ACAD8, PTTG1, TAOK1, DVL3, SEC14L1, METTL17, ZNF460, MINAR1, SIGMAR1, MAD2L1, ZNF772, NCMAP, CTSL, DNAJB7, PPP1CB, PAGE2B, WDR86, CDC42BPG, SCAPER, GATAD2A, TIMM10B, ZNF2, FFAR3, GSC, STK39, BRWD3, NFKB1, PRKAR1B, CDK19, ZNF609, PDP1, DNMT1, STAT5A, RPLP1, ARF4, SLC25A29, GPSM1, ZNF180, CCDC32, MFSD12, CHD7, MED30, RINT1, CAND2, COX14, EIF6, KRTAP5-9, COA8, LIAT1, ZNF296, ZNF48, CHST13, DCAF15, BLM, TMEM126B, APOBEC3A, CCDC39, KIF13A, PPM1K, TCF7L1

Column: pcbi.1009459.s010.csv--Unnamed_111
Caption: **S4 Table**  The DICE Clusters.The gene clusters derived from the DICE dataset created by the GECO metric.(CSV)  Click here for additional data file
Genes (59): CD68, ANKRD17, SDHAF4, NBEA, MAF, PPM1J, ORMDL3, ZNF701, CABLES1, SMAD4, NOAZFP, THAP8, CC2D1A, SPRED3, COG2, FXYD6, TRIM8, GIN1, ZNF667, MICB, CBFA2T3, MVD, CFAP157, METTL27, RPL37, ZKSCAN4, RASEF, ZNF707, CFB, FITM1, MFSD6, TADA2A, UQCRFS1, METTL3, TTC8, TP53INP1, QRSL1, ATF7IP, BTLA, SLC33A1, CPLANE1, ZNF653, ZNF428, HIVEP3, SURF6, TVP23B, SERINC5, CISD3, UBXN2B, CORT, ZNF467, EIF4A1, GLIPR1L2, FAM227A, TMEM120B, ELF5, ZNF841, SNAPC3, KANK2

Column: pcbi.1009459.s010.csv--Unnamed_112
Caption: **S4 Table**  The DICE Clusters.The gene clusters derived from the DICE dataset created by the GECO metric.(CSV)  Click here for additional data file
Genes (57): INSIG1, FAM78B, LRWD1, ADH6, TCP11L2, ZNF433, PHLDA2, RGS19, JMY, PLAG1, FAM204A, GRIN2C, EEFSEC, OR2AE1, NLGN3, PAIP1, PM20D2, TMEM50B, ZNF440, MALT1, KLRD1, CIPC, TP53I13, PCYOX1L, MELK, ERLN, RUSF1, MPPE1, SETD5, DRAM2, BROX, PPP3R1, CARNS1, ARHGAP12, ZNF615, ABHD16A, CYP1B1, TMEM139, ADORA2A, STARD3, IQCN, POLR3F, GRPEL1, HECTD2, STARD8, TCEAL9, CXCL10, REXO4, REV1, PCGF2, OGFOD3, FRS2, ITGA7, ACSL6, TTLL3, SIGLEC9, JMJD8

Column: pcbi.1009459.s010.csv--Unnamed_113
Caption: **S4 Table**  The DICE Clusters.The gene clusters derived from the DICE dataset created by the GECO metric.(CSV)  Click here for additional data file
Genes (56): POLR3A, WBP2, SH2D5, ACSS1, PSMB3, HBB, PPP1R21, LLGL1, AMIGO1, TRIM44, SCRN1, NMT2, GAR1, KLHL3, AFF1, TSHR, SELL, PHF11, C11orf65, ZNF790, RLIG1, CXCL11, SHISA5, GNB2, SHPRH, FES, VPS54, LAMA5, CLIC1, COX6C, LAIR2, ZNF680, SAT1, TSPAN16, HNRNPUL2, KLRC1, CHAC1, EFEMP2, DNAH10, TCTN2, MSC, BACH1, TRRAP, YDJC, MANEA, C20orf204, TEAD1, FBXO33, TCEAL1, SNRNP35, IDH1, ZBTB10, RNF169, TPRA1, SGSM2, PIP4P1

Column: pcbi.1009459.s010.csv--Unnamed_114
Caption: **S4 Table**  The DICE Clusters.The gene clusters derived from the DICE dataset created by the GECO metric.(CSV)  Click here for additional data file
Genes (54): NUDT4, ZNF18, ANKS6, ACOT1, POFUT3, AFAP1, CLN6, C18orf54, TMEM168, RAVER1, DDAH2, RNASEH2C, OLFM1, NUP210, CD1A, ZNF808, GPD1L, ARL9, CCDC62, EPHA1, ZNF563, C2CD2L, NANP, ALG1L2, RNF144B, PHGR1, ZPR1, FBN2, NKIRAS1, ATP9B, HOOK3, WDR33, C4orf46, SP2, PRIMPOL, LARS1, COL27A1, LEMD3, CDK2AP2, POC1A, SSRP1, SKA3, NUDT13, ZNF507, SPRY4, MARCHF8, MOSPD2, GPR19, CLEC4G, PEMT, FADS2, RGMB, ETAA1, TMC6

Column: pcbi.1009459.s010.csv--Unnamed_115
Caption: **S4 Table**  The DICE Clusters.The gene clusters derived from the DICE dataset created by the GECO metric.(CSV)  Click here for additional data file
Genes (53): EXOC6B, RSPH3, ZNF611, RPL10, CCNJL, ZNF646, SATB1, HSPA8, TTI2, SPINDOC, LMBRD1, PPM1M, HCAR1, THUMPD3, MYL5, CTSF, SPOUT1, PBX3, PDE6H, TMEM119, KMT5C, GON7, TBC1D14, TUB, MARF1, CWC27, ZNF677, FIBP, ZHX1-C8orf76, TNNI2, WDR90, KICS2, TFDP1, C15orf40, CD1C, ADAT2, UBOX5, TTLL9, TRPC6, PTPRN2, PDSS2, PDGFA, FAM177A1, AKR1E2, CEP295, CARD14, NCBP1, E2F7, ADGRF3, TMEM209, SMTN, CCDC43, CEP135

Column: pcbi.1009459.s010.csv--Unnamed_116
Caption: **S4 Table**  The DICE Clusters.The gene clusters derived from the DICE dataset created by the GECO metric.(CSV)  Click here for additional data file
Genes (52): SULT1A3, CKLF, ZBTB4, LRRC8B, CHRNA10, MAPK13, PVRIG, ARPC1B, PRR5L, SPAG16, KLHL21, RASSF3, PUS3, RHPN2, HACD1, LUC7L2, RING1, NAALADL1, THAP12, EPB42, GARRE1, TNFAIP2, ZNF827, MPP1, NTRK1, ADORA2B, LEKR1, CORO1B, CASP5, ZNF414, GIMAP5, TSPAN10, TRIM65, ZNF74, RPL7A, ZNF32, KMT2D, PCMTD1, TRIM66, ADPGK, PCGF5, ARL4D, GOLGA2, GABARAPL1, LOXL2, SLC38A2, ZHX3, RPL27A, STING1, EPM2AIP1, SAMTOR, IRF2

Column: pcbi.1009459.s010.csv--Unnamed_117
Caption: **S4 Table**  The DICE Clusters.The gene clusters derived from the DICE dataset created by the GECO metric.(CSV)  Click here for additional data file
Genes (53): ARHGAP29, ZFP62, HEXA, PPT1, HOOK1, FCRLA, SLC16A11, CSNK1G2, LASP1NB, SLC60A1, DPH7, ZBTB12, ZSWIM6, MFF, MT-ATP8, SMIM19, CHST14, FILIP1L, GAS2L1, NDST2, TRAPPC9, TMEM184A, AGAP2, GPN1, NEK1, POLR2J3, CDC40, CENPC, KCNAB3, CFL1, CFDP1, ARC, SETD2, ATP5MG, PEX2, NPIPA7, AKIP1, C1GALT1C1, ZNF662, CHORDC1, TIPE1, GNL3L, DDX19B, SLC33A2, GPR84, ZNF84, RPP38, TPGS1, YIPF6, VAV2, RPP30, HEY2, MAPK11

Column: pcbi.1009459.s010.csv--Unnamed_118
Caption: **S4 Table**  The DICE Clusters.The gene clusters derived from the DICE dataset created by the GECO metric.(CSV)  Click here for additional data file
Genes (52): RFLNB, FRA10AC1, ZNF813, ABHD12B, LDLR, ZNF888, SPRY2, ZFAND2B, HDHD2, PFDN6, GALT, FBXW8, WEE1, PPP2R1B, GOLGA8H, PANX1, ADCK2, NGRN, SPDYE5, F5, WDR53, ANKRD13D, PGAM1, KRTAP5-1, EID2B, ENAM, SOCS5, RPSA, LMTK3, LILRB2, C9orf40, ZNF470, DTWD2, PELO, RPP25L, MYOF, GPRIN1, ZNF30, RAB20, MRPL30, VILL, TMEM65, PCP2, CHAF1A, PGAP2, CACFD1, TRAPPC11, TBCK, ANKRD29, KLHDC8B, ANKFY1, FAM234A

Column: pcbi.1009459.s010.csv--Unnamed_119
Caption: **S4 Table**  The DICE Clusters.The gene clusters derived from the DICE dataset created by the GECO metric.(CSV)  Click here for additional data file
Genes (52): ALKBH8, RALGAPB, ACSF3, RPS3, FYRD1, ZNF682, ZNF555, LGALS3, PCLAF, OR10G3, TOMM40, C8G, ALG10B, CCL3, FKBPL, CHST12, PPIP5K1, SLC25A33, CMTM2, PPCDC, ZNRF1, SLC35F2, SPATA32, TAMALIN, TNFRSF25, AXIN2, ZNF480, OR56A4, MARVELD2, C1orf35, FRS3, SAPCD2, GK, GHDC, APIP, NAP1L5, ENOX2, EHBP1L1, SLC23A1, AFG2A, KRCC1, CCM2, IRF9, ZNF598, COMMD8, MCM3AP, SNAPC4, SH3BGRL, QTRT1, JCHAIN, GPAT2, FAM186B

Column: pcbi.1009459.s010.csv--Unnamed_120
Caption: **S4 Table**  The DICE Clusters.The gene clusters derived from the DICE dataset created by the GECO metric.(CSV)  Click here for additional data file
Genes (51): ZNF587, EDDM13, BIN1, RUFY4, AHI1, HSD17B13, TMEM25, ZNF727, ANKMY1, MAML2, PLK1, WHR1, PTER, SEC24C, GCHFR, MAMSTR, TXNRD3, C2orf68, TRIM31, NUP98, ATAD1, PRPF40A, ZNF491, ZNF169, ACYP2, PMPCA, SNX9, TNIK, NF2, TRMT44, AFG2B, SLC6A6, PCSK7, FXYD7, HINT1, RNF187, EMILIN2, MARCHF6, FCRL2, BACE1, MLST8, ARPC5L, HAUS7, EFCAB3, CHCHD7, HSPBAP1, NAAA, PELI3, CCDC82, SNRNP25, OSBPL1A

Column: pcbi.1009459.s010.csv--Unnamed_121
Caption: **S4 Table**  The DICE Clusters.The gene clusters derived from the DICE dataset created by the GECO metric.(CSV)  Click here for additional data file
Genes (51): STX5, STARD10, IL31, KCNC3, SAPCD1, POGLUT3, SLC26A1, RIN2, DNAJC24, IL18BP, MUC20, DDIT4, C14orf132, TMEM42, MAPK8IP3, PIK3C2B, IER5L, ZNF181, APP, DBR1, ARHGAP1, ZNF394, USP37, PHC3, LMOD2, AAR2, CCDC126, TMUB2, FGFBP1, SCG5, ATAD5, MRPL13, RBM11, MARCHF5, CIMIP5, C1QL3, BUB3, POFUT2, LAYN, WDHD1, ZNF415, ZMYND19, PLEKHN1, GTF2H1, DTX3, NADK2, CDKAL1, RAB39B, WARS1, EFCAB10, RPS7

Column: pcbi.1009459.s010.csv--Unnamed_122
Caption: **S4 Table**  The DICE Clusters.The gene clusters derived from the DICE dataset created by the GECO metric.(CSV)  Click here for additional data file
Genes (51): LBX2, PWWP3A, BPTF, SMTNL1, MMGT1, ARHGAP11B, XKR6, LTB, C13orf42, GPR180, SMCR8, LARGE1, R3HCC1L, EMC8, CARD6, NLRP12, PWP1, OPA1, FGFBP2, GIGYF1, DRAP1, PRIM2, NUMA1, MRPS18B, ATG4B, TTC39B, SLC38A9, LAPTM5, MFN1, OXSR1, ZNF525, RHOF, FAM161A, HEMK2, SULT1A1, PRAM1, SH3BGR, KLHL11, CDH13, ATP5ME, TMPRSS6, MLEC, ABCB9, CFAP53, NPIPB4, PSMC3, PATL2, DNAJC19, ASNSD1, JSRP1, ZNF404

Column: pcbi.1009459.s010.csv--Unnamed_123
Caption: **S4 Table**  The DICE Clusters.The gene clusters derived from the DICE dataset created by the GECO metric.(CSV)  Click here for additional data file
Genes (50): NFATC1, CDK5R1, PDLIM7, MAN2C1, CDT1, RTN3, RAPH1, TRMT61A, C5orf34, METTL5, PAK6, B3GNT9, RTL10, GGPS1, PPT2, CCDC157, PHETA2, TRIM58, ZFPM1, SH3GLB2, RARS2, TAS2R60, ATF7, ZNF554, BTBD3, TSHZ1, MAPKBP1, ACTL6A, VPS53, TMEM80, THEMIS, DIP2C, KCNMB3, RBM45, KLF13, LTN1, E2F5, METAP2, HUS1B, PGD, LTA, FBXO27, RNF39, OR2T12, FNDC9, GOLM2, CENPX, TAP2, ZNF292, SFXN2

Column: pcbi.1009459.s010.csv--Unnamed_124
Caption: **S4 Table**  The DICE Clusters.The gene clusters derived from the DICE dataset created by the GECO metric.(CSV)  Click here for additional data file
Genes (51): DDX55, THEM5, CFAP184, DHX57, SCOC, ZMYND15, TCEAL8, KHK, SBF2, DUS1L, B3GNT8, ZNF518A, WDR97, CIAO2B, ERVW-1, GPR82, FAM111A, ATP5MK, H4C1, YME1L1, TRABD2A, POM121, NQO1, ZNF697, DAGLA, MKRN2OS, IL27, ADAMTS14, SMC5, TK1, INPP5E, ODAD4, ACAN, AGAP5, PPIG, ZNF223, FBXO25, TRAF3, THYN1, NSMCE2, SCAMP2, PHB2, LRRC34, TRAPPC1, ABCD2, IFT70B, SUCLG2, ZNF814, TNF, U2AF1L4, SWAP70

Column: pcbi.1009459.s010.csv--Unnamed_125
Caption: **S4 Table**  The DICE Clusters.The gene clusters derived from the DICE dataset created by the GECO metric.(CSV)  Click here for additional data file
Genes (49): ATP2A2, C12orf43, AOC3, ZSCAN23, CREG1, PTEN, ZNF468, AKIRIN2, ZNF266, PBK, PEBP4, CITED4, TRPC3, UAP1L1, PAM16, ZNF777, SF3B5, SMARCAL1, TRIM52, FLII, GRAP, METAP1D, DIS3L, SLC27A4, ZNF713, SUSD5, TADA3, CETN3, AK3, S100A5, EIF5AL1, B3GAT3, GALK2, RIMOC1, NUMB, TMEM143, CHD2, NUAK2, ZNF718, UNC45A, ZNF189, COPG1, STARD5, FASTKD1, CFAP96, PAK1IP1, IFITM3, STRN3, ZBTB41

Column: pcbi.1009459.s010.csv--Unnamed_126
Caption: **S4 Table**  The DICE Clusters.The gene clusters derived from the DICE dataset created by the GECO metric.(CSV)  Click here for additional data file
Genes (46): RPL4, INTS14, SORT1, HERC4, CCNDBP1, PCBP2, NEIL2, ZNF155, MYO18A, NCK1, TSTD2, ACLY, ZNF578, CORO6, CHL1, ZBTB7A, SYNE4, CNTROB, NSUN3, QARS1, SIGLEC10, GABPA, MAP3K12, C19orf73, COX7A2, FAU, SPMIP3, HESX1, DCP2, BTBD18, SNTG2, ZNF786, ZFP90, PTPN2, KATNB1, MCL1, HYKK, TSN, TSEN54, RGS3, CATSPERE, RESF1, BUB1, STX11, LEMD2, DNAAF4

Column: pcbi.1009459.s010.csv--Unnamed_127
Caption: **S4 Table**  The DICE Clusters.The gene clusters derived from the DICE dataset created by the GECO metric.(CSV)  Click here for additional data file
Genes (49): CAPN12, HMGCS1, KCNN3, TMED4, KCMF1, CARNMT1, ADD3, CFAP298, AOC2, SMIM30, NARS2, NMB, CHRNG, TRIM34, OBSCN, VPS51, RASL10B, EIF1, GTPBP2, MEIOC, GLUL, ARL13A, RAB13, MT1E, H4C6, FHIT, ZNF445, NOTCH2, TOPORS, G3BP2, MSRB1, LRRC28, ZNF596, SMIM14, SOX5, BRD3OS, EGFL8, ACBD4, IRF2BP1, GLTPD2, NR2C2, GCSAM, C3orf38, ZNF526, SP3, RHOT2, PM20D1, ITGB7, SLC15A4

Column: pcbi.1009459.s010.csv--Unnamed_128
Caption: **S4 Table**  The DICE Clusters.The gene clusters derived from the DICE dataset created by the GECO metric.(CSV)  Click here for additional data file
Genes (48): S100A8, RUSC2, GTF2IRD2B, PIF1, ZNF708, SCGB3A2, ODR4, ANKRD23, DDX3X, ZRSR2, MTFP1, RPL30, H2BC17, RUFY1, CMPK2, TOP6BL, RSL24D1, ZFP41, TANGO2, TIAL1, ESYT1, SMYD3, ELMOD2, GLIPR1L1, SLC39A8, H2BC26, NINJ1, C18orf32, MZT2B, GRK5, HSPA9, GOLT1A, CNIH4, CEP131, RUNX1, ARMCX4, COPS9, CD2AP, ODAPH, CDK1, ADAM19, METTL6, SLC25A53, PPP1CA, DNAAF10, RRP1B, TMEM127, HOXB4

Column: pcbi.1009459.s010.csv--Unnamed_129
Caption: **S4 Table**  The DICE Clusters.The gene clusters derived from the DICE dataset created by the GECO metric.(CSV)  Click here for additional data file
Genes (50): HCFC1, SAFB, HRK, DNASE1L2, ZNF837, DYNC1LI1, BCLAF3, KLHL23, DRAM1, P2RY11, OR10G2, MACIR, ZNF354C, SELENOI, MYBPC3, KCNAB1, SSH3, PFKL, ZNF519, HKDC1, BFSP2, ZNF134, MCTS1, ZNF595, HMGCR, ARAP1, KIFC3, C12orf76, MBOAT2, ZNF791, ZXDA, ERCC3, RPL15, THEM4, TSPAN4, RAB28, CDH24, PANO1, SYK, SBNO1, KRT73, ARK2N, DAXX, GSTK1, RAI2, EXOC7, DORIP1, CRELD2, GAL3ST4, BKGD

Column: pcbi.1009459.s010.csv--Unnamed_130
Caption: **S4 Table**  The DICE Clusters.The gene clusters derived from the DICE dataset created by the GECO metric.(CSV)  Click here for additional data file
Genes (47): PIWIL4, PREPL, SH3GL1, FAM110C, CDAN1, ZNF197, GOLGA8A, GNAL, DPY30, LARP7, POLR2H, ZNF26, COL18A1, ZFYVE27, ARHGAP25, NFKBIZ, EAF1, TNS3, SOCS7, MS4A4E, RELA, ABCA1, ARMC12, POC5, PDCD1LG2, MED14, ZNF852, LINS1, PAXBP1, H2AC12, PAAF1, ADAMTSL2, FAM120C, NFU1, LAMC1, GBP7, EPOR, NADSYN1, PER2, ZNF845, GPR160, CHST11, CLN8, RXRB, SDHAF2, TARS1, CCDC14

Column: pcbi.1009459.s010.csv--Unnamed_131
Caption: **S4 Table**  The DICE Clusters.The gene clusters derived from the DICE dataset created by the GECO metric.(CSV)  Click here for additional data file
Genes (46): MBNL1, GPX1, BTN3A2, RSPRY1, GRK2, RAD1, UGP2, LOC102723451, ZNF891, FADD, H2BC9, BOLA2, ZNF93, HOMEZ, LDLRAP1, SLC37A2, ZNF678, ACTMAP, PLN, SPTAN1, HDDC3, ESCO1, RSRC1, JAG2, EIF3F, SGCB, IFT122, UBQLNL, LRCH1, CSRP2, FBXO11, SKIC2, RAC1, MYO10, NPC1, TRIM74, ACER2, HGSNAT, SCYL1, PC, ICE1, NAT1, ULK3, ZNF571, CLUH, NCEH1

Column: pcbi.1009459.s010.csv--Unnamed_132
Caption: **S4 Table**  The DICE Clusters.The gene clusters derived from the DICE dataset created by the GECO metric.(CSV)  Click here for additional data file
Genes (47): DAG1, ATXN2L, LMO2, TLK1, MYO1C, LOC102724594, ZNF443, OTUD1, COPB2, FSAF1, GPX2, SUSD3, MAGEF1, NDUFAF2, BRIX1, NAPEPLD, MFGE8, RCE1, RAD17, RNF139, CDNF, JPT1, ZNF880, EIF5A, KANK3, ZDHHC21, TTYH3, ZNF311, KRTCAP3, UVSSA, RNPEPL1, GDF10, UNC119B, RAPGEF5, KRABD2, SNCA, EOGT, SHISA8, SMYD4, ARK2C, KIF20B, TMEM45A, SPSB1, YPEL2, IFITM10, TIAM2, DHX16

Column: pcbi.1009459.s010.csv--Unnamed_133
Caption: **S4 Table**  The DICE Clusters.The gene clusters derived from the DICE dataset created by the GECO metric.(CSV)  Click here for additional data file
Genes (47): LEAP2, CYB5R1, KLF4, ARHGAP11A, ERBB2, NLRC5, PLEKHF2, MRPL45, KDM6B, CLMN, PLCE1, PEX13, GPATCH8, TOGARAM1, KPNA4, TNIP2, HLA-F, DUSP11, HRAS, GPR162, GPR135, CAPN10, EIF4E3, NHSL1, TTC9B, FAM91A1, RYR1, NUDT6, KCNQ5, APOLD1, RNF223, ABCA5, OR4F17, RPS6KL1, CCDC66, GNPDA1, IL6, PJA1, PLA2G7, NINJ2, SBK1, PRXL2B, ZNF879, TMEM221, ERFL, ATRIP, SYTL5

Column: pcbi.1009459.s010.csv--Unnamed_134
Caption: **S4 Table**  The DICE Clusters.The gene clusters derived from the DICE dataset created by the GECO metric.(CSV)  Click here for additional data file
Genes (44): MRPL23, GALNS, ERAL1, RDH14, SPMIP8, DNAAF5, HMGN1, RHPN1, GNPDA2, ARL17A, SMKR1, RAD54L2, LCORL, CDPF1, GVQW3, OR5AS1, CDC50B, FOXB1, PRKCB, ACBD7, H1-7, CREB5, GUK1, TMEM183A, GTF2F2, TLR4, GNS, MIA3, AP2A1, FKBP10, BLK, TMCC1, USP53, NDUFA11, LRRC37A3, CHST7, TMEM198, SSB, LETM1, ZNF322, CCDC167, ZNF69, SEC24A, UCP2

Column: pcbi.1009459.s010.csv--Unnamed_135
Caption: **S4 Table**  The DICE Clusters.The gene clusters derived from the DICE dataset created by the GECO metric.(CSV)  Click here for additional data file
Genes (45): HLA-A, UROS, HMGB2, FHIP2B, PAQR3, SCRN2, H2AC16, CXCR6, BDH1, CIAO2A, SLX4, NXT1, PTGR3, PTDSS2, CEP57L1, BTF3, ZNF135, RARS1, CEP43, HNRNPD, PTGES, C22orf39, FBF1, KIAA0513, KCTD21, TMEM244, ZNF329, RASA2, GPRASP1, PSME3IP1, CYP2R1, H2BC12, FBXO39, ADAMTS10, AP5B1, CNPY3, CD72, HIC2, DPY19L3, MYPOP, SUN1, SLC25A37, CHLSN, ATXN7, RPS17

Column: pcbi.1009459.s010.csv--Unnamed_136
Caption: **S4 Table**  The DICE Clusters.The gene clusters derived from the DICE dataset created by the GECO metric.(CSV)  Click here for additional data file
Genes (44): BIN3, UMPS, H3C6, SNRK, GRAPL, ZNF124, TLR2, ACP6, B4GALNT2, DPY19L4, LOC400499, F8A3, SLC22A7, PRPS1, SCAF8, FASN, NUP54, TCF7L2, RMI1, TBCD, NDUFV2, CHRM4, DPH2, TOR4A, CYP7B1, MICOS13, FXN, GPR157, ZNF449, FAM120AOS, FHAD1, LRRC58, ZSCAN30, FAM229B, NSD1, NPL, ZNF623, CARMIL2, ZNF550, USF3, RPL35A, GDI1, PP2D1, LRMDA

Column: pcbi.1009459.s010.csv--Unnamed_137
Caption: **S4 Table**  The DICE Clusters.The gene clusters derived from the DICE dataset created by the GECO metric.(CSV)  Click here for additional data file
Genes (44): PSKH1, DUS2, TSC22D2, ERAP2, MSS51, AMIGO2, MEIS1, ALG11, SIDT2, ZC3H12C, STOML2, WWP2, IL15RA, ZNF792, ZKSCAN3, PRCP, PUSL1, RBMX, R3HDM2, BBS5, RAB44, NARF, GTF3C5, NCBP2, CNTD1, AATF, H4C4, DENND6A, PCGF6, BEX5, RBM20, EIF4E2, ZBTB18, TTC14, IDH2, ARHGEF35, CES3, CLTB, COA5, KLHL33, VWA7, GCM1, KIF19, ZNF546

Column: pcbi.1009459.s010.csv--Unnamed_138
Caption: **S4 Table**  The DICE Clusters.The gene clusters derived from the DICE dataset created by the GECO metric.(CSV)  Click here for additional data file
Genes (45): RYK, LLPH, SLC43A3, CDCA4, AKAP19, MAP3K3, LRRC51, KMT5A, LCMT1, NAP1L3, MORF4L1, LRTOMT, KLKB1, MRPL3, FCHSD2, PXDC1, COG1, SLC22A13, ZNF517, NTNG2, F8A1, EFCAB5, PSTK, ZNF260, HAUS6, PABIR3, ARFGAP2, ZNF875, SNAP47, SMAD6, TRAF6, COL6A3, HES6, MCMBP, SART1, CFAP410, FCGR1A, BAHCC1, ZNRF2, DNAAF2, TAGLN, GSPT2, PLXNC1, PTPN20, MTCP1

Column: pcbi.1009459.s010.csv--Unnamed_139
Caption: **S4 Table**  The DICE Clusters.The gene clusters derived from the DICE dataset created by the GECO metric.(CSV)  Click here for additional data file
Genes (43): NUCLEOLIN, CCDC154, PABIR2, SECISBP2, RAB30, MYO7B, CANT1, SYCP2, CAMLG, TRAPPC2B, TRIM16, TKFC, TXNRD1, H2BC7, MROH6, ZNF101, YOD1, RAB1A, RPS14, TIMM10, LRRC70, SLC9A4, ZEB1, KIAA1143, SPATC1L, FOXO4, WDR89, ZSCAN31, VPS39, FARS2, ZNF25, CHMP6, DNAJC9, EPS8, EIF4ENIF1, RPS23, C19orf18, WDR45, DOCK1, PHLDB2, RPUSD4, CALCOCO2, HAP1

Column: pcbi.1009459.s010.csv--Unnamed_140
Caption: **S4 Table**  The DICE Clusters.The gene clusters derived from the DICE dataset created by the GECO metric.(CSV)  Click here for additional data file
Genes (42): ZSCAN32, NPAT, RPP21, ZNF432, BICDL1, TMEM220, RECQL4, CHRM5, SLCO5A1, EOLA2, GET1, STIM1, TM4SF19, PSENEN, CSNK1E, AASDH, THAP4, VN1R1, NUDT2, SELP, TMEM161B, SF3B6, EOLA1, SLC35E3, OR52N4, ASAP2, AKR1C1, LMTK2, TMEM212, TRIM41, MYO18A, NDUFB8, TRIM36, SLC49A4, FMNL1, TMA16, FAM217B, TMEM154, NDUFB5, ZDHHC20, ZNF581, INCENP

Column: pcbi.1009459.s010.csv--Unnamed_141
Caption: **S4 Table**  The DICE Clusters.The gene clusters derived from the DICE dataset created by the GECO metric.(CSV)  Click here for additional data file
Genes (44): TRAPPC2, CLEC4F, C2CD4D, ZDHHC17, OXSM, RMDN1, LRRC14, RAD51D, AQP7, GPAT3, TSPYL4, DCAF4L1, SCD5, DYRK1A, CPNE1, TAF3, SELENOT, ANXA6, ZNF202, CDK4, TAS2R30, DDX60L, EXO1, DGAT1, ACSL1, PSMD14, ZNF10, NIPSNAP3A, STKLD1, GATD1, AFAP1L2, PRRC1, EFCAB13, TAF4B, TMT1B, MCRIP2, FAM193B, DENND6B, H2BC10, ARHGAP20, PLPP6, ZNF626, ZBTB20, NUDT22

Column: pcbi.1009459.s010.csv--Unnamed_142
Caption: **S4 Table**  The DICE Clusters.The gene clusters derived from the DICE dataset created by the GECO metric.(CSV)  Click here for additional data file
Genes (43): ZNF383, ZNF614, BORCS5, FANCM, PLAC8, MBIP, MERTK, RPL8, JMJD1C, ENTR1, LYRM4, RNF44, GLT1D1, SLC25A22, MRPL19, IST1, BANP, AGAP9, TCEAL3, HTT, GTF2I, ESPL1, C12orf60, SPON1, IKZF1, OSTC, ARL16, HDAC3, CEP63, COMMD6, SCARF2, CUL4B, CPNE8, SLC31A2, MXD3, BCAP31, TPRX1, TAOK2, ORC5, RBM44, UBE2C, USP54, KNL1

Column: pcbi.1009459.s010.csv--Unnamed_143
Caption: **S4 Table**  The DICE Clusters.The gene clusters derived from the DICE dataset created by the GECO metric.(CSV)  Click here for additional data file
Genes (43): CENPV, DUSP6, KCNK13, TAF1A, DDX52, NDRG2, OR10K1, RNASEK, CHM, SHLD1, LRRC56, SLC31A1, DXO, STAT1, GZMA, ZSCAN26, POLR2L, C12orf42, CHUK, RPL17, RAD51B, GTF2A1, PRR14, CNOT11, BCAR3, TC2N, TMLHE, GZMM, KCTD15, PIP5K1C, RPL14, SMPD2, FSIP2, CCDC163, ARL6IP6, SIAH3, TTC32, SMIM35, ISY1, CES2, ARL14EP, SETD4, NDUFB11

Column: pcbi.1009459.s010.csv--Unnamed_144
Caption: **S4 Table**  The DICE Clusters.The gene clusters derived from the DICE dataset created by the GECO metric.(CSV)  Click here for additional data file
Genes (42): CFAP54, TAS2R41, RNFT1, EMC10, SUPT3H, PLEKHM3, SMIM29, GAS2L3, MAMDC4, ZNF44, ZNF229, FNBP1L, GMPR, TMEM184B, TLR6, TSKU, CUL5, SPOCK1, GPANK1, DHCR7, MC1R, SH3RF1, SLC38A10, ULK4, AP4M1, PAM, CWF19L2, ZC3H8, SMCO3, CREG2, EGR4, IL16, EBLN2, GLS, SURF1, EMSY, UTS2B, TRUB2, SALL2, VDAC1, ZNF284, WDR27

Column: pcbi.1009459.s010.csv--Unnamed_145
Caption: **S4 Table**  The DICE Clusters.The gene clusters derived from the DICE dataset created by the GECO metric.(CSV)  Click here for additional data file
Genes (42): TP53I11, NFKBIL1, PLEC, TTLL4, TDRD7, PTAR1, CCT4, CIZ1, TRMT112, HNRNPDL, APBB1, TTC39C, LAMTOR4, RHOC, MYCBP, CDK12, RPL29, TPMT, PLEKHM1, SDR42E1, ADH5, FAM151B, ARHGAP24, NACA, SMDT1, ITPRIPL1, DONSON, CCNQ, CDIN1, METTL21A, POM121C, PELI2, HARBI1, HSBP1L1, TMX3, TYMS, TMEM134, TEX54, CAPS2, GFOD1, ZNF33A, FBXW5

Column: pcbi.1009459.s010.csv--Unnamed_146
Caption: **S4 Table**  The DICE Clusters.The gene clusters derived from the DICE dataset created by the GECO metric.(CSV)  Click here for additional data file
Genes (40): MIGA2, ZNF724, PHF8, OR56B1, SREK1IP1, NAE1, NT5M, PSD2, LITAFD, HSPE1, ZNF823, C6orf136, GAPT, CPEB2, PEAK3, PIK3AP1, H2BC14, ZNF559, GPR137, C16orf86, ZNF91, DCHS1, RAD54B, SMIM13, MEGF6, GOLGA4, AURKB, RTN1, GTPBP6, RBM43, STK32B, TEX46, PEDS1, PLGLB1, CSNK1G1, NHLRC3, GUCD1, ZFHX2, LRRC57, MRPL58

Column: pcbi.1009459.s010.csv--Unnamed_147
Caption: **S4 Table**  The DICE Clusters.The gene clusters derived from the DICE dataset created by the GECO metric.(CSV)  Click here for additional data file
Genes (40): CRCP, TPK1, SLC22A5, LANCL3, CCR8, CA5B, ZDHHC24, PRICKLE1, TRMT10A, ANAPC1, PPARGC1B, HMGB1, FANCB, ZNF681, ZBTB42, IMP4, TCAF1, ZNF573, CCDC9B, ODC1, ARRDC5, ARPC4, LGI2, CHD9, CCDC107, CASP1, STON2, KNTC1, MLLT6, RSKR, UQCC5, NME9, ETDC, SLC22A31, PRRT3, DGKZ, PPP1R14B, CLHC1, BEX3, IMMP2L

Column: pcbi.1009459.s010.csv--Unnamed_148
Caption: **S4 Table**  The DICE Clusters.The gene clusters derived from the DICE dataset created by the GECO metric.(CSV)  Click here for additional data file
Genes (41): EML3, AHCTF1, FUT7, MAGEE1, TIFA, TVP23C, SGTB, SP140L, EPPK1, ZNRD2, NOL10, SMIM38, C19orf47, ITSN2, RELL2, PID1, BORCS6, CCNB3, TIGD5, RHOH, ZNF471, ARPC1A, JDP2, LCOR, CGGBP1, CNPY4, SIPA1, KCNMA1, ZNF836, CTSV, ACTR2, CCDC125, XKRX, SERTAD2, ZNF580, ARFGAP3, CBLN3, TMEM68, EMB, MYO19, NT5C1B

Column: pcbi.1009459.s010.csv--Unnamed_149
Caption: **S4 Table**  The DICE Clusters.The gene clusters derived from the DICE dataset created by the GECO metric.(CSV)  Click here for additional data file
Genes (38): IGSF6, C4orf50, FASTK, FKBP2, RPL12, ZDHHC12, ZSWIM8, FZD1, ITPRID2, SLC20A2, ARHGAP17, MMP28, SPDYE16, SFT2D1, SSR4, CEBPZ, ADAM32, BRD10, MAN2A2, ABRAXAS1, NAF1, NMRAL1, EEIG1, CCDC183, H2AC6, ADAMTS5, PARPBP, NIF3L1, DGKE, SNRNP48, MYC, GTSF1, CCDC13, ZNF493, ARMCX6, WBP2NL, VWA3A, VLDLR

Column: pcbi.1009459.s010.csv--Unnamed_150
Caption: **S4 Table**  The DICE Clusters.The gene clusters derived from the DICE dataset created by the GECO metric.(CSV)  Click here for additional data file
Genes (38): ZSWIM1, FMNL2, TIGIT, RPS4X, PNO1, CEP78, FOXK1, NUDCD2, DEF8, ZNF658, UBE2E2, PHYKPL, RASGEF1B, BDP1, C21orf91, SCRIB, ARL15, PPP1R35, RPL13, PIGN, DNAJB5, PRKN, TECPR2, LRCH3, ZFHX3, DNASE1, GTF2IRD2, CHCHD10, ZBTB44, CD7, CHEK2, VPS16, UBE2J1, CXorf65, SPICE1, GPHN, APCDD1, FCSK

Column: pcbi.1009459.s010.csv--Unnamed_151
Caption: **S4 Table**  The DICE Clusters.The gene clusters derived from the DICE dataset created by the GECO metric.(CSV)  Click here for additional data file
Genes (37): ST8SIA6, ZNF785, MRAS, ZNF276, SLC39A13, UCP3, SVIP, SSTR3, PJA2, LYG2, VPS28, TMEM259, TRAK1, TENT5C, REPIN1, PCTP, SLFN12L, SLC2A5, FLNA, PLK3, DDX19A, BRCC3, UTP23, NFE2L2, ZNF569, NUP205, UBE2H, PSMD6, MARVELD1, HMGA1, SPATA45, ZNF81, THAP6, PROB1, ACER1, SCARB2, RHNO1

Column: pcbi.1009459.s010.csv--Unnamed_152
Caption: **S4 Table**  The DICE Clusters.The gene clusters derived from the DICE dataset created by the GECO metric.(CSV)  Click here for additional data file
Genes (37): OR10H1, HID1, NLRP9, CERKL, CDHR1, POLE3, GRID2IP, AJM1, RPL23A, KRABD5, MSH6, SUPV3L1, ZNF654, TCAF2, FGD4, MYO15B, SPACA6, POLL, HAPSTR1, TASOR, TONSL, FCRL5, ARRB2, ZNF605, VSIG4, RASGRP1, TBC1D9B, CTU2, C1QC, LIN52, C1R, CGREF1, TMEM272, TATDN3, ZXDB, CCR3, TAC4

Column: pcbi.1009459.s010.csv--Unnamed_153
Caption: **S4 Table**  The DICE Clusters.The gene clusters derived from the DICE dataset created by the GECO metric.(CSV)  Click here for additional data file
Genes (36): RIOX2, FAN1, ENGASE, UBXN2A, C20orf96, INTU, ZNF700, CAPN5, SLC16A3, AIDA, GLIPR1, ATG9A, ZNHIT2, ST6GALNAC3, ZNF655, ZSCAN2, ALKBH4, ZNF395, FARSB, ISL2, ATP5MJ, RFX5, ZFYVE9, MT-ND3, RGL4, GABBR1, FBXL6, LTBP3, KLHL32, CCR10, ATP10A, LYSMD3, SHF, CIMIP2B, LIN7C, HLA-B

Column: pcbi.1009459.s010.csv--Unnamed_154
Caption: **S4 Table**  The DICE Clusters.The gene clusters derived from the DICE dataset created by the GECO metric.(CSV)  Click here for additional data file
Genes (35): NCAM1, ZNF624, XRCC2, NLRP6, SLC24A4, ZBTB33, RTL8A, MRTFB, CATSPERH, PAXIP1, RGS12, ZFYVE28, ZDHHC16, SF1, ORM1, RPL39, NPLOC4, EIF3M, OR2AK2, CEND1, FUT2, ANKRD36C, SEMA7A, INSYN2B, TMEM255B, RUFY2, IRAK4, PPP2R3B, WDR77, HHIPL2, CTTNBP2NL, MGAT4B, B3GALT4, NRG1, ABHD18

Column: pcbi.1009459.s010.csv--Unnamed_155
Caption: **S4 Table**  The DICE Clusters.The gene clusters derived from the DICE dataset created by the GECO metric.(CSV)  Click here for additional data file
Genes (34): CDCA2, FAM221A, ZNF396, ADAMTSL4, TBL1XR1, RAB12, GRIK4, OR2G6, CDC42SE2, OR14J1, SLC9A6, MRPL48, ANP32A, ZNF248, ZNF846, NPHP1, CELF1, FBXO8, GADD45A, UPK3B, NFATC2IP, MRM3, AGPAT1, KLC2, PEX5, RBM10, CALM3, CACNA2D3, ALDH16A1, KLHL26, KIFBP, SMIM10, THAP11, ANKLE1
